Source: Rummagene, which extracts columns of genes from supplementary tables. Genes are given as human symbols even where the study used another organism, and not in the table's order.

Genes (20): GNE, SYNE1, DNAJB6, CAPN3, TRIM32, FKRP, LMNA, SGCB, CRPPA, DYSF, SGCA, TCAP, SGCD, COL6A3, CAV3, ANO5, COL6A2, SGCG, TTN, GAA
Column: ACN3-5-1574-s001.docx-0-Gene
Caption: the result of a tight link between associated muscle proteins within the sarcomere‐sarcolemma‐sarcoplasm‐extracellular‐matrix network (**Fig. S1**)  Methods. Questionnaires for patient recruitment.Figure S1. Pictorial representation of different muscle‐related proteins associated with various subtypes of LGMD is shown here pictorially in an interlinked chemomechanical network of sarcomere, sarcoplasm, sarcolemma, and extracellular matrix. Figure S2. Contribution of different LGMD genes. Molecular diagnosis has been established in 27% of the patients with the majority having pathogenic variants identified in one of the following genes CAPN3 (17%), DYSF (16%), FKRP (9%), and ANO5 (7%) indicating that these genes are likely the major contributors to LGMD like phenotype. Table S1. Summarized list of some of the affected cases with pathogenic variants in multiple genes and unusual clinical presentations. Table S2. List of genes in the targeted LGMD panel testing with their respective LGMD subtype or other associated neuromuscular disease with/without overlapping LGMD subtype. Table S3. Summary of late onset patients with one pathogenic variant and one variant of uncertain significance in the GAA gene. Table S4. Summary of patients with DNAJB6 variants. Table S5. List of patients with pathogenic variants in COL6A1, COL6A2, and COL6A3 genes. Table S6. Mutation spectrum of DNAJB6 gene. List of variants reported in the Human Gene Mutation Database (HGMD). Table S7. List of variants of uncertain significance (VUS) identified in major LGMD genes  Click here for additional data file

Paper: PMC6292381
